Source: Rummagene, which extracts columns of genes from supplementary tables. Genes are given as human symbols even where the study used another organism, and not in the table's order.

Genes (33): EIF4E3 FCHSD1 LRRC25 SLC16A3 PIKFYVE APLF FGFR1OP2 TAF1 NBEAL2 ATP6V1A BMP6 HMGN4 TTC1 CD46 TAPBP VBP1 CSNK1A1 HECTD4 RBM5 SBF1 ABCC1 SCIMP CCDC88B MIOS LRRFIP1 ERGIC1 MYLK ATXN2L ACTN1 CD226 SENP7 PHF3 APBA3
Column: 41398_2023_2530_MOESM1_ESM.docx-1-gene1
Caption: 45 years at the study onset. In total 84 usable 10-min rfMRI sessions (Figs. **S1**)  Supporting information

Genes (34): UBR3 ABCC4 CYBA RAB3GAP2 CFL1 TPR CDYL EHD3 SPAST PRRC2A ZER1 DNAJB14 YTHDF3 CCDC85B BTAF1 G6PD PDGFA ARFGAP1 AKNA IGF1R PKD1 IRAK4 TNFAIP8 CPVL AP5Z1 GLG1 ZDHHC2 SMARCC2 PLXNC1 SP140 ALDH3B1 SRP9 TBCA MPL
Column: 41398_2023_2530_MOESM1_ESM.docx-1-gene2
Caption: 45 years at the study onset. In total 84 usable 10-min rfMRI sessions (Figs. **S1**)  Supporting information

Genes (35): NCOA6 PGRMC1 ARHGAP1 PDIA6 SPPL2B MSL2 PEAR1 TLR7 ATP5MK TMX1 SYNGAP1 FOXN2 SSBP4 MAP2K3 CEP290 SRRM1 IK ACAP1 CCDC14 RICTOR RALGAPA2 CCDC175 INTS1 JAM3 COPE AFTPH DCAF8 TUBA8 NPAT PLEKHO2 ZDHHC17 PTEN TAF9B PPP1R11 SIN3B
Column: 41398_2023_2530_MOESM1_ESM.docx-1-gene3
Caption: 45 years at the study onset. In total 84 usable 10-min rfMRI sessions (Figs. **S1**)  Supporting information

Genes (35): PSMA2 SLTM TFAM CREG1 CHST15 SH3KBP1 CNTLN TTC14 RBBP6 CC2D1A PNISR CCDC186 ZNF687 TAF12 DHX15 DOCK11 MRTFB TNFSF4 CMIP PARD3 DLAT BIRC6 RXRA AIDA SH2B1 MDH1 INTS6L PPP1R18 YIF1B SIPA1 DIAPH1 RHPN1 PRRC2B LTBP1 RNPEPL1
Column: 41398_2023_2530_MOESM1_ESM.docx-1-gene4
Caption: 45 years at the study onset. In total 84 usable 10-min rfMRI sessions (Figs. **S1**)  Supporting information

Genes (35): ZNF292 GNAI2 SCAMP1 CCDC6 RTF2 ZNF592 MAST3 CROCC C11orf21 NR1H2 RIN2 AP1B1 ANKRD33B KIAA2013 GNAZ CCNT2 SELENOT PSME3IP1 RAB11A SSX2IP FAM76B GAK AKAP9 FKBP8 CREBZF QSER1 RNF44 CHMP2B CAMTA2 HNMT CFAP161 VAMP1 YLPM1 GPATCH8 PRKCI
Column: 41398_2023_2530_MOESM1_ESM.docx-1-gene5
Caption: 45 years at the study onset. In total 84 usable 10-min rfMRI sessions (Figs. **S1**)  Supporting information

Genes (35): SYNRG PCM1 MKLN1 DNAJC8 SPSB3 KRCC1 AMY2B FAM174C AAK1 NAPRT TNFSF13B ABCC3 SUFU PPP2R3C AFAP1 PIGS YWHAH HYCC1 TLR8 NDRG1 ZC3H15 SMIM3 ANKZF1 ULK1 PSMD10 FMNL1 SIGIRR ZDHHC21 AARS2 KRR1 BICRAL PDCD6IP ZCCHC17 SETD5 KIAA0930
Column: 41398_2023_2530_MOESM1_ESM.docx-1-gene6
Caption: 45 years at the study onset. In total 84 usable 10-min rfMRI sessions (Figs. **S1**)  Supporting information

Genes (35): FAR1 ZNF83 PPP3CB WDTC1 MNT HGS SP4 NXT2 GTPBP10 STRN3 ATG5 DAPP1 SLFN14 EIF4G1 TSPAN33 PGAP6 LTV1 PLBD1 ZNF800 TNRC6C SERINC4 FBXO41 UBXN6 PTCD3 DAXX IL2RG MGAT4B TSPO ZNF678 SEC16A CD14 TRIR IFNGR2 TRMT2A PCF11
Column: 41398_2023_2530_MOESM1_ESM.docx-1-gene7
Caption: 45 years at the study onset. In total 84 usable 10-min rfMRI sessions (Figs. **S1**)  Supporting information

Genes (35): PPT1 PATL2 MLXIP UBQLN2 STK17A MAN2B1 MBD3 GALNT1 ERO1A SSNA1 RDH11 IFT80 DOT1L SNX6 GRK2 BOD1L1 CTDSPL ANKRD26 NUP210 FHIP2A ASPH TRRAP EIF1AD EDEM3 MIB2 IFNGR1 SP3 ZYX PDE5A AP2B1 STK25 RALBP1 RBMX2 FAM76B VSIG2
Column: 41398_2023_2530_MOESM1_ESM.docx-1-gene8
Caption: 45 years at the study onset. In total 84 usable 10-min rfMRI sessions (Figs. **S1**)  Supporting information

Genes (35): PRTFDC1 SRSF10 ZNF600 CEBPA OPA3 EPB41L2 SCARB2 PSMA5 ANXA11 ZBTB40 PTGS1 FOXJ3 GASK1B MAML3 ACTR6 DNAJC13 EID1 MAU2 ZNF318 SNRPD3 GSDMD SMC6 SYTL4 APRT ANAPC4 IQSEC1 SSH1 SGSM3 DNAJC3 NCLN TLK2 RIPOR1 RUNX2 RHOT2 CETN2
Column: 41398_2023_2530_MOESM1_ESM.docx-1-gene9
Caption: 45 years at the study onset. In total 84 usable 10-min rfMRI sessions (Figs. **S1**)  Supporting information

Genes (34): CTSB MDC1 ZDHHC6 SH2D1A ACSL4 PLCH1 EED PPA2 TRMT1 MON2 TTC7B SART3 GNAO1 ANXA3 BOP1 TMC6 S100A11 PUM2 CALCOCO2 STX2 NSMF RBM18 PRPF40A CERKL EIF5B SRCAP KATNBL1 OSTC TMEM127 CRTC1 SIVA1 ARHGAP35 SKI EIF2S2
Column: 41398_2023_2530_MOESM1_ESM.docx-1-gene10
Caption: 45 years at the study onset. In total 84 usable 10-min rfMRI sessions (Figs. **S1**)  Supporting information

Paper: PMC10318079
